Paper: PMC6787516
Source: Rummagene, which extracts columns of genes from supplementary tables. Genes are given as human symbols even where the study used another organism, and not in the table's order.

Column: JCMM-23-6989-s002.docx-2-Gene
Caption: clinical information of the samples involving GOLD and DLCO was summarized in Supplementary Table **S1**  Click here for additional data file
Genes (7): PLA2G2D, GNL2, ALDH1L1, PLAUR, CSNK1A1, CRY1, GCNT3
